Source: Rummagene, which extracts columns of genes from supplementary tables. Genes are given as human symbols even where the study used another organism, and not in the table's order.

Genes (28): ARID5B, ATP2B1, BCL11A, CCND2, COL4A1, FAT4, FST, GFRA1, GRID1, GRK5, HIVEP2, HOXD1, INHBB, IPMK, KIF26A, KLF12, MAFB, NR3C2, PBX3, PDGFRA, SLIT2, SNAP25, TEAD2, TNIK, TRERF1, TWIST2, ZIC2, ZNF462
Column: Supplementary_material-Suppl.2-s2.xlsx-Table_S7-Supplementary_Table_7_CCA_EPI-silenced_genes

Genes (40): ABHD17C, AGR3, AOC1, AP1S3, ARRDC1, BCL2L14, C19orf33, C1QTNF12, CAPN8, CDH3, CKMT1B, CYP2S1, EFHD2, ERN2, ETHE1, FERMT1, FUT2, GALE, HHLA2, KCNN4, LPCAT4, MROH6, MSLN, NMU, OVOL1, PRR15, PRXL2B, RAPGEFL1, RNF39, S100P, SACK1E, SERPINB5, SH3RF2, ST6GALNAC1, STX19, STYK1, TMEM92, TMPRSS4, TRIM31, TSPAN1
Column: Supplementary_material-Suppl.2-s2.xlsx-Table_S8-Unnamed_1

Genes (40): ARHGAP24, CALHM2, CD200, CD36, COL14A1, COL15A1, COLEC12, CPXM1, CSF1, DDR2, EFEMP2, FAM162B, FBLN2, FBLN5, FBXL7, FIBIN, FSTL1, GASK1B, GNG11, ID4, IGFBP4, JAM3, KCNE4, LHFPL6, MXRA8, NDN, NIBAN1, OLFML2B, PALM, PDGFRL, PDPN, RAB3IL1, SFRP2, SFRP4, SMIM10, SPARC, SPARCL1, SRPX, ST6GALNAC6, TIMP3
Column: Supplementary_material-Suppl.2-s2.xlsx-Table_S8-Unnamed_3

Genes (40): A1BG, ADH4, ALDOB, AOX1, APOA1, APOC3, ASGR2, C4A, C4BPA, C5, C6, CP, CPB2, CPS1, CYP2C8, CYP2E1, FGB, FGG, FGL1, FMO3, GC, HP, HPD, HPN, HPX, ITIH3, ITIH4, LIPC, ORM1, ORM2, PCK1, PON3, RBP4, SERPINF2, SLC27A2, TDO2, TF, TFR2, TTR, UGT2B7
Column: Supplementary_material-Suppl.2-s2.xlsx-Table_S8-Unnamed_5

Genes (39): ANXA4, ANXA9, ARNT2, ATP1A1, BEX2, BICC1, CITED4, CLDN10, CTTNBP2, DMKN, ENPP5, ERICH5, FAM171A1, FGFR4, GLIS3, GOLGA7B, HNF1B, HUNK, IGSF3, KRT80, MAP3K21, NALF2, NOTCH2, NUAK2, PAQR5, PDGFC, PGBD5, PKHD1, RAP1GAP, RGL3, RTN4RL1, SHC2, SNAP25, TDRP, TMEM61, VEPH1, WNK2, WWC1, ZNF467
Column: Supplementary_material-Suppl.2-s2.xlsx-Table_S8-Unnamed_7

Paper: PMC13124153
